Paper: PMC7352405
Gene lists read by software from the paper's tables and supplementary files (Rummagene). Names were converted to human gene symbols, whatever the organism studied; row order is not kept.

Column: ijms-21-04547.nxml--Equivalent_Human_G
Caption: chimera activity in a set of 11 yeast strains representing the GPCR-Gα interaction landscape (**Table 1**)  List of yeast strains used in this study [15,17]GPA1 (yeast)GNAQ, GNA11GNA15, GNA16GNA12GNA13GNA14GNAOGNAI1, GNAI2, GNAT1, GNAT2, GNAT3GNAI3GNAZGNAS, GNAL
Genes (6): GNA14, GNA13, GNAI3, GNA12, GNAZ, GNAO1
